Paper: PMC4723225
Gene lists read by software from the paper's tables and supplementary files (Rummagene). Names were converted to human gene symbols, whatever the organism studied; row order is not kept.

Column: pone.0147298.s003.docx-0-Gene
Caption: s at 55°C, and 30 s at 72°C. All primer sets are listed in **S1 Table**  Primers used for the reverse transcription-polymerase chain reaction (RT-PCR) of cDNA from pSSC, 5- and 180- day old porcine testis cells.(DOCX)  Click here for additional data file
Genes (11): UCHL1 GPX1 MMP9 B2M CCR1 CD209 MMP1 IGFBP3 KLF9 CD14 ZBTB16
